Paper: PMC3619942
Source: Rummagene, which extracts columns of genes from supplementary tables. Genes are given as human symbols even where the study used another organism, and not in the table's order.

Column: msb20134-s2.xlsx-Human_NPC_stoichiometries-UniProt_Name; msb20134-s2.xlsx-Peptide-wise_quantification-Table_Legend
Caption: Supplementary Table 1
Genes (19): NUP54 NUP85 AHCTF1 NDC1 NUP98 NUP42 NUP93 RBP2 NUP88 AAAS NUP35 SEC13 NUP37 NUP50 GLE1 NUP62 NUP58 TPR NUP43
